Gene lists read by software from the paper's tables and supplementary files (Rummagene). Names were converted to human gene symbols, whatever the organism studied; row order is not kept.

Genes (8): RAD51C, BRCA1, PALB2, RAD51D, ATM, BRCA2, MSH6, CHEK2
Column: main.nxml-Table_3-Gene

Paper: PMC11952849
